Source: Rummagene, which extracts columns of genes from supplementary tables. Genes are given as human symbols even where the study used another organism, and not in the table's order.

Genes (5): IFIT1, EIF2AK2, TLR9, GAPDH, IFI44
Column: ar2382.nxml--Target_molecules
Caption: (Biotex Laboratories, Houston, TX, USA), in accordance with the manufacturer's instructions. Reverse transcription using **2**  Sequences of primer pairsGAPDHβ-actinTLR9IFI44IFIT1PRKRMyD88sIRAK-M

Paper: PMC2453773
